Paper: PMC6308054
Gene lists read by software from the paper's tables and supplementary files (Rummagene). Names were converted to human gene symbols, whatever the organism studied; row order is not kept.

Column: CAM4-7-6147.nxml--Host_gene
Caption: with normal cerebellum tissues, including three upregulated and 30 downregulated circRNAs (Figure 3A, Table **1**)  CircRNAs dysregulated in medulloblastomaSKA3DTLCASC15UNC13CBRWD3CNTN6CRTAMMCURIMS1FLT3DGKHSPHKAPGRM1GABRB2SYNE1ICA1GRIK2ATP8A2EPHX2WACTENM1SNORD109AMAP3K5CAMKK2SVEP1CADPS2CAMK4
Genes (25): ATP8A2 BRWD3 CADPS2 CAMK4 CAMKK2 CNTN6 CRTAM DGKH DTL EPHX2 FLT3 GABRB2 GRIK2 GRM1 ICA1 MAP3K5 MCU RIMS1 SKA3 SPHKAP SVEP1 SYNE1 TENM1 UNC13C WAC
